Source: Rummagene, which extracts columns of genes from supplementary tables. Genes are given as human symbols even where the study used another organism, and not in the table's order.

Genes (16): B3GALNT2, CFAP61, CPM, CRACR2A, DEFA3, GLYATL2, GMNN, GRID1, LRP1B, MCTP1, NLRP12, RANBP1, SLC2A2, SP8, TBCE, ZP2
Column: v1.xml-Table_1-Gene

Paper: PMC4329073
